Paper: PMC10815958
Gene lists read by software from the paper's tables and supplementary files (Rummagene). Names were converted to human gene symbols, whatever the organism studied; row order is not kept.

Column: ijms-25-01114.nxml-Table_2-Gene_Symbol
Genes (6): HCK, IL18, LRRK2, PECAM1, PTGS2, TLR2

Column: ijms-25-01114.nxml-Table_3-TF
Genes (5): CTCF, ETS1, NFKB2, RELA, TFAP2A
